Source: Rummagene, which extracts columns of genes from supplementary tables. Genes are given as human symbols even where the study used another organism, and not in the table's order.

Genes (8): AADAT, AASS, ACAT1, ALDH7A1, DHTKD1, ECHS1, GCDH, HADH
Column: 12967_2025_7056_MOESM1_ESM.pdf-0-Gene_Symbol; 12967_2025_7056_MOESM1_ESM.pdf-0-Gene_Ensembl

Paper: PMC12532405
